Paper: PMC7810383 (part 3 of 10)
Gene lists read by software from the paper's tables and supplementary files (Rummagene). Names were converted to human gene symbols, whatever the organism studied; row order is not kept.

Column: abc8590_Table_S2.xlsx-RPS3A-Unnamed_1
Caption: Table S2
Genes (997): AATF, ABCF1, ABCF2, ABCF3, ACACA, ACIN1, ACSL3, ACSL4, ACTB, ACTG1, ADAR, ADCY10, ADNP, AHCTF1, AIFM1, AIMP1, AIMP2, AKAP17A, AKAP8, ALDH3A2, ALYREF, ANAPC1, ANAPC15, ANAPC5, ANAPC7, ANKRD17, ANP32A, ANP32B, ANP32E, ANXA1, ANXA11, ANXA5, ANXA6, AP3B1, AP3M1, API5, APOBEC3C, ARGLU1, ARHGDIA, ARHGEF2, ARID4B, ARL6IP4, ASB17, ASCC1, ASCC3, ASPH, ASS1, ATP2A2, ATP5F1A, ATP5F1B, ATP5F1C, ATP5MG, ATP5PB, ATP5PD, ATP5PO, ATRX, ATXN10, ATXN2L, AURKAIP1, BAG2, BAG3, BAZ1B, BCAS2, BCCIP, BCLAF1, BMS1, BOP1, BRD7, BRIX1, BSG, BTF3, BTF3L4, BUD23, BYSL, BZW1, C1QBP, C1orf35, C8orf33, CAAP1, CALR, CALU, CAND1, CANX, CASC3, CAVIN1, CBX3, CBX5, CCAR2, CCDC12, CCDC124, CCDC137, CCDC47, CCDC59, CCDC86, CCDC88C, CCNT1, CCT2, CCT3, CCT4, CCT5, CCT6A, CCT7, CCT8, CD2BP2, CD44, CDC23, CDC27, CDC5L, CDC73, CEBPZ, CENPV, CERS2, CHCHD1, CHD1, CHD4, CHERP, CHLSN, CHTOP, CKAP4, CKAP5, CKB, CLINT1, CLNS1A, CLPTM1L, CLTC, CNOT3, COMMD10, COPA, COPB2, COPE, COPG1, COPZ1, COX4I1, COX5A, COX6B1, CPS1, CPT1A, CRKL, CSDE1, CSE1L, CSNK2A2, CSNK2B, CTCF, CTDP1, CTNNBL1, CTR9, DAP3, DARS1, DCAF1, DCAF10, DCAF8, DCTN1, DDB1, DDX1, DDX10, DDX17, DDX18, DDX20, DDX21, DDX23, DDX24, DDX27, DDX41, DDX46, DDX47, DDX5, DDX50, DDX52, DDX54, DDX55, DDX56, DEK, DHFR, DHX15, DHX30, DHX37, DHX57, DHX9, DIAPH1, DIMT1, DKC1, DNAJA1, DNAJA3, DNAJC10, DNAJC21, DNM1L, DNTTIP2, DPM1, DPY30, DSP, DUSP12, DYNC1H1, EBNA1BP2, EBP, EDF1, EEF1D, EEF1G, EEF2, EFTUD2, EIF1, EIF2AK2, EIF2B3, EIF3A, EIF3B, EIF3D, EIF3E, EIF3F, EIF3G, EIF3I, EIF3J, EIF3K, EIF3L, EIF3M, EIF4A1, EIF4A3, EIF4E2, EIF4G1, EIF4G2, EIF5B, EIF6, ELAVL1, ELOA, ELOB, ELOC, ELOVL1, EMD, EPPK1, EPRS1, ERAL1, ERBIN, ESF1, ESYT1, EXOSC10, FAF2, FAM120A, FAM186A, FAR1, FARSA, FASN, FAU, FBL, FCF1, FDPS, FEN1, FHL2, FIP1L1, FKBP4, FKBP8, FLII, FLNA, FLNB, FTSJ3, FUBP3, FXR2, G3BP1, G3BP2, GAPDH, GAPVD1, GAR1, GART, GATAD2A, GCN1, GLMN, GLYR1, GNL2, GNL3, GNL3L, GOLGA2, GPATCH4, GPATCH8, GPC1, GRWD1, GSTK1, GTF2F1, GTF2I, GTF3C5, GTPBP4, H1-10, H1-2, H1-5, H2AC21, H3-7, H3C1, H4C1, HADHA, HADHB, HAT1, HDGFL2, HDLBP, HEATR1, HEATR3, HECTD3, HERC5, HMG20A, HMOX2, HNRNPA0, HNRNPA1, HNRNPA2B1, HNRNPA3, HNRNPAB, HNRNPC, HNRNPD, HNRNPDL, HNRNPF, HNRNPH1, HNRNPH2, HNRNPH3, HNRNPK, HNRNPL, HNRNPM, HNRNPR, HNRNPU, HNRNPUL1, HP1BP3, HSD17B4, HSP90AA1, HSP90AB1, HSP90B1, HSPA14, HSPA1A, HSPA5, HSPA8, HSPA9, HSPB1, HSPD1, HTATSF1, HUWE1, HYOU1, IARS1, IFNA16, IFRD1, IFRD2, IGF2BP1, IGF2BP3, IK, ILF2, ILF3, IMMT, IMP3, IMP4, IPO5, IPO7, IQGAP1, ISG20L2, ITGB1, IWS1, JMJD6, KARS1, KCMF1, KHDRBS1, KIAA1614, KIF21A, KIF23, KIF4A, KMT2A, KNOP1, KPNA1, KPNA4, KPNA6, KPNB1, KRI1, KRR1, KRT18, KRT2, KTN1, LARP1, LARP4, LARP4B, LARP7, LARS1, LAS1L, LBR, LEO1, LGALS1, LIG3, LLPH, LMAN1, LMNA, LMNB1, LMNB2, LRPPRC, LRRC59, LRRCC1, LSG1, LSM12, LTV1, LUC7L, LUC7L2, LUC7L3, LYAR, MACROH2A1, MAGED2, MAGT1, MAK16, MAP2K3, MAP7, MAP7D1, MATR3, MBD3, MCM3, MCM4, MCM7, MEPCE, MFAP1, MIF, MKI67, MLF2, MLXIP, MMGT1, MPHOSPH10, MRPL11, MRPL12, MRPL13, MRPL14, MRPL15, MRPL17, MRPL2, MRPL21, MRPL24, MRPL27, MRPL3, MRPL30, MRPL4, MRPL41, MRPL44, MRPL45, MRPL47, MRPL48, MRPL49, MRPL50, MRPL53, MRPL9, MRPS10, MRPS11, MRPS12, MRPS14, MRPS16, MRPS17, MRPS18A, MRPS21, MRPS22, MRPS23, MRPS24, MRPS25, MRPS26, MRPS27, MRPS28, MRPS31, MRPS34, MRPS35, MRPS5, MRPS6, MRPS7, MRPS9, MRTO4, MTA2, MTREX, MYBBP1A, MYH9, MYO18A, NACA, NAF1, NAP1L1, NAP1L4, NAT10, NCAPD2, NCAPG, NCAPH, NCBP2, NCLN, NDUFA6, NDUFA8, NDUFA9, NDUFB10, NGDN, NHP2, NIFK, NIP7, NIPSNAP1, NIPSNAP2, NKRF, NLE1, NOB1, NOC2L, NOC3L, NOC4L, NOL10, NOL11, NOL12, NOL6, NOL7, NOLC1, NONO, NOP10, NOP14, NOP16, NOP2, NOP53, NOP56, NOP58, NPM1, NPM3, NRDC, NSA2, NSUN2, NUCLEOLIN, NUDC, NUFIP2, NUMA1, NUP133, NUP153, NUP155, NUP214, NUP62, NUP88, NUP93, NUP98, NVL, OGDH, P4HA1, PA2G4, PABPC4, PAF1, PAK1IP1, PARP1, PC, PCBP1, PCBP2, PCCB, PCMT1, PDAP1, PDCD11, PDCD4, PDCD6IP, PDHA1, PDHB, PDIA3, PDXDC1, PELO, PELP1, PES1, PFKL, PFKP, PGAM5, PGK1, PHB1, PHB2, PHF14, PHF5A, PHGDH, PHKB, PINX1, PIP4K2C, PKM, PLEC, PLOD1, PLRG1, PMPCB, PNN, PNO1, POLR1C, POLR1E, POLR1G, POLR2A, POLR2B, POLR2C, POLR2E, POLR2G, POLR2H, POLR2L, POLRMT, PON2, POP1, POP4, POP7, PPAN, PPIA, PPIB, PPIH, PPP1CB, PPP1R12A, PPP2R1A, PPP2R1B, PPP2R5D, PPT1, PRDX1, PRDX6, PRKAR1A, PRKDC, PRMT5, PROC, PRP4K, PRPF19, PRPF3, PRPF31, PRPF38A, PRPF4, PRPF6, PRPF8, PRRC2A, PRRC2B, PRRC2C, PRSS56, PSMA5, PSMC1, PSMC2, PSMC3, PSMC4, PSMC5, PSMC6, PSMD11, PSMD2, PSMD7, PTBP1, PTBP3, PTCD3, PTGES3, PTRH2, PUF60, PUM3, PUS1, PWP1, RACK1, RAD18, RAD50, RAE1, RALY, RAN, RANBP2, RANGAP1, RARS1, RBBP4, RBBP6, RBBP7, RBM14, RBM19, RBM28, RBM39, RBM7, RBM8A, RBMS2, RBX1, RCC1, RCC2, RCL1, RCN1, RCN2, RCOR1, REXO4, RFC1, RFC4, RFC5, RIF1, RIOK1, RIOK2, RIOX1, RMP64, RNPS1, RPF1, RPF2, RPL10, RPL10A, RPL11, RPL12, RPL13, RPL14, RPL15, RPL17, RPL18, RPL18A, RPL19, RPL21, RPL22, RPL22L1, RPL23, RPL23A, RPL24, RPL26L1, RPL27, RPL27A, RPL28, RPL29, RPL3, RPL30, RPL31, RPL32, RPL34, RPL35, RPL35A, RPL36, RPL37, RPL37A, RPL38, RPL4, RPL5, RPL6, RPL7, RPL7A, RPL7L1, RPL8, RPL9, RPLP1, RPLP2, RPN1, RPN2, RPP14, RPP30, RPP38, RPRD2, RPS11, RPS12, RPS13, RPS14, RPS15, RPS15A, RPS16, RPS17, RPS18, RPS19, RPS19BP1, RPS2, RPS20, RPS21, RPS23, RPS24, RPS25, RPS27, RPS27A, RPS27L, RPS28, RPS29, RPS3, RPS3A, RPS4X, RPS5, RPS6, RPS7, RPS8, RPS9, RPSA, RPSA2, RRBP1, RRP1, RRP12, RRP15, RRP1B, RRP7A, RRP8, RRP9, RRS1, RSBN1, RSBN1L, RSF1, RSL1D1, RSL24D1, RTCB, RTN4, RTRAF, RUVBL1, RUVBL2, SAP18, SAP30BP, SART1, SART3, SCAF1, SCAF11, SCAMP3, SDAD1, SDC1, SDC2, SDC4, SDF4, SEC11A, SEC13, SEC22B, SEC31A, SEC61A1, SEC61B, SEC63, SERBP1, SET, SF3A1, SF3A2, SF3A3, SF3B1, SF3B2, SF3B3, SF3B4, SF3B5, SFPQ, SFXN1, SFXN3, SIN3A, SKIC2, SKIC3, SKIC8, SLC1A5, SLC25A11, SLC25A13, SLC25A3, SLC25A4, SLC25A5, SLC25A6, SLC3A2, SLC7A5, SLIRP, SLX9, SMARCA4, SMARCA5, SMARCB1, SMARCC2, SMARCE1, SMC1A, SMC2, SMC3, SMC4, SMU1, SND1, SNRNP200, SNRNP70, SNRPA1, SNRPC, SNRPD1, SNRPD2, SNRPD3, SNRPE, SNRPF, SNU13, SNX1, SNX5, SOAT1, SON, SPATS2, SPATS2L, SPCS2, SPOUT1, SPTBN1, SQSTM1, SRP14, SRP54, SRP68, SRP72, SRP9, SRPK1, SRPK2, SRPRA, SRPRB, SRRM2, SRRT, SRSF1, SRSF11, SRSF2, SRSF3, SRSF4, SRSF5, SRSF6, SRSF7, SSR3, SSR4, SSRP1, STRAP, SUMF2, SUMO1, SUPT16H, SUPT4H1, SUPT5H, SUPT6H, SURF6, SUZ12, SYNCRIP, TARDBP, TBL2, TBL3, TCOF1, TCP1, TECR, TFAM, TFB1M, TFRC, THOC2, THRAP3, TIMM13, TIMM44, TIMM50, TLN1, TMA16, TMED10, TMEM263, TMEM91, TMOD3, TMPO, TNPO1, TNRC6A, TOE1, TOMM22, TOP1, TOP2A, TPR, TRA2B, TRAM1, TRAP1, TRIM25, TRIM26, TRIM28, TRIM44, TRIP13, TRMT10C, TRMT112, TRPM7, TSFM, TSLIG3A, TSR1, TSSK3, TTLL12, TUBA1B, TUBA1C, TUBA4A, TUBB, TUBB3, TUBB4A, TUBB4B, TUBB6, TUBB8, TXNL1, U2AF1, U2SURP, UBA1, UBA52, UBAP2L, UBE2I, UBR4, UBR5, UBTF, UCHL5, UCK2, UHRF1, UNC45A, UQCRC2, UQCRH, USO1, USP10, USP36, USP7, UTP11, UTP14A, UTP15, UTP18, UTP20, UTP23, UTP3, UTP4, UTP6, VARS1, VDAC1, VDAC2, VIM, WBP11, WDR12, WDR18, WDR3, WDR36, WDR43, WDR46, WDR55, WDR74, WDR75, WDR77, XAB2, XPO1, XRCC5, XRCC6, XRN1, XRN2, YARS1, YBX1, YBX3, YTHDC1, YTHDF1, YTHDF2, YWHAB, YWHAE, YWHAG, YWHAZ, ZC3H11A, ZC3H15, ZC3H18, ZC3HAV1, ZCCHC8, ZFR, ZNF277, ZNF281, ZNF326, ZNF593, ZNF622, ZNF638, ZW10, ZZEF1

Column: abc8590_Table_S2.xlsx-HTRA2-Unnamed_1
Caption: Table S2
Genes (1085): AAAS, AAR2, ABCB7, ABCC1, ABCD3, ABCF2, ABCG2, ABLIM1, ACACA, ACAD9, ACADM, ACADVL, ACIN1, ACSL3, ACSL4, ACTB, ACTG1, ACTN1, ACTN4, ACTR1A, ACTR2, ACTR3, ADAR, ADNP, AFAP1, AFG3L2, AGK, AGPAT2, AGPS, AHNAK, AIFM1, AIMP2, AKAP8, AKAP8L, ALDH3A2, ALG1, ALG8, ALPP, ALYREF, ANAPC1, ANKHD1, ANTXR1, AP2B1, APOOL, ARCN1, ARHGAP11A, ARHGEF1, ARHGEF2, ARL1, ARL6IP5, ARMC6, ARMC8, ARPC1B, ARPC2, ARPC3, ARPC5L, ASPH, ASS1, ATAD1, ATL3, ATP11C, ATP13A1, ATP1A1, ATP1B1, ATP1B3, ATP2A2, ATP2B1, ATP2C1, ATP5F1A, ATP5F1B, ATP5F1C, ATP5F1D, ATP5MK, ATP5PB, ATP5PD, ATP5PF, ATP5PO, ATP6AP1, ATP6V0A1, ATP6V0A2, ATP6V0D1, ATP6V1A, ATXN10, AUP1, AURKB, B2M, B4GALT1, BAG2, BAG3, BANF1, BASP1, BCAP31, BCLAF1, BIRC2, BIRC3, BIRC6, BPNT2, BRAT1, BRI3BP, BRIX1, BSG, BST2, BYSL, BZW1, BZW2, C1QBP, C4BPA, CAD, CALML5, CALU, CANX, CAPZA1, CAPZA2, CAPZB, CARD19, CASP14, CAV1, CAVIN1, CBX3, CBX8, CCDC127, CCDC47, CCT2, CCT3, CCT4, CCT5, CCT6A, CCT7, CCT8, CD109, CD44, CD55, CD59, CD81, CD9, CDC42, CDC42EP1, CDC50A, CDC73, CELF1, CEP170, CEP85, CEPT1, CERS2, CFL1, CHCHD3, CHCHD6, CHMP4B, CHP1, CHTOP, CIAO1, CIP2A, CISD1, CISD2, CKAP4, CLINT1, CLN3, CLPTM1, CLPTM1L, CLTA, CLTC, CNOT1, COMMD10, COMMD2, COMT, COPA, COPB1, COPB2, COPE, COPG1, CORO1C, COX15, COX4I1, COX5A, COX6B1, COX6C, COX7A2, COXFA4, CPM, CPS1, CPT1A, CRKL, CRTC3, CSE1L, CSNK1A1, CSTA, CSTB, CTAG2, CTNND1, CTSA, CTSB, CTSC, CTTN, CUL4A, CYB561D2, CYB5B, CYB5R3, CYC1, CYP51A1, DAG1, DARS1, DBN1, DCAF7, DCD, DCTN2, DCTN4, DDB1, DDOST, DDX17, DDX20, DDX21, DDX23, DDX28, DDX46, DDX5, DDX6, DERL2, DHCR24, DHCR7, DHRS7B, DHX15, DHX30, DHX9, DIAPH1, DLST, DNAAF5, DNAJA1, DNAJA2, DNAJA3, DNAJB12, DNAJB6, DNAJC10, DNAJC11, DNASE1L1, DPM1, DPY30, DSC1, DSG1, DSG2, DSP, DST, DYNC1H1, DYNLL1, EBNA1BP2, EBP, EEF1D, EEF1G, EEF2, EFHD2, EFTUD2, EGFR, EI24, EIF3A, EIF3B, EIF3D, EIF3E, EIF3F, EIF3G, EIF3H, EIF3I, EIF3K, EIF3L, EIF3M, EIF4A3, EIF4ENIF1, EIF4G1, EIF4G2, EIF6, ELAVL1, ELOVL1, ELOVL5, EMC1, EMD, ENDOD1, ENO1, EPB41L2, EPPK1, EPRS1, ERBIN, ERGIC1, ERGIC2, ERGIC3, ERH, ERLIN1, ERLIN2, ERMP1, ESYT1, ESYT2, EWSR1, EXTL2, FABP5, FADS1, FAF2, FAM120A, FAM3C, FANCD2, FANCI, FAR1, FARSA, FASN, FAU, FBL, FHL2, FIS1, FKBP8, FLII, FLNA, FLNB, FLOT1, FLOT2, FNDC3A, FNDC3B, FOLR1, FUBP1, FUBP3, FUS, FYN, GALNT2, GAN, GANAB, GAPDH, GATAD2B, GBA1, GCN1, GEMIN4, GEMIN5, GET3, GGCX, GID4, GID8, GIGYF2, GLB1, GLG1, GNAI1, GNAI2, GNAI3, GNAS, GNB1, GNB2, GNB4, GNG12, GNL3, GPD2, GPR108, GPRC5A, GPX8, GRTP1, GTF2I, GTPBP4, H1-10, H1-5, H3-7, H3C15, H4C1, HACD2, HACD3, HADHA, HADHB, HAT1, HAX1, HCCS, HDAC2, HEATR1, HELZ, HIGD1A, HLA-A, HLA-C, HLTF, HM13, HMOX2, HNRNPA0, HNRNPA2B1, HNRNPD, HNRNPDL, HNRNPF, HNRNPH1, HNRNPH2, HNRNPH3, HNRNPK, HNRNPL, HNRNPM, HNRNPR, HNRNPU, HP1BP3, HSD17B12, HSD17B4, HSDL2, HSP90AA1, HSP90AB1, HSP90B1, HSPA5, HSPA8, HSPA9, HSPB1, HSPD1, HTATIP2, IARS1, ICAM1, ICMT, IGF2R, IKBIP, ILF2, ILF3, IMPDH2, INF2, IPO11, IPO5, IPO7, IPO9, IQGAP1, ITGA1, ITGB1, ITPR1, ITPR3, ITPRID2, JUP, KANK2, KARS1, KHDRBS1, KHSRP, KIAA1671, KNL1, KPNA2, KPNB1, KPRP, KRT18, KTN1, LAMP1, LAMTOR1, LAMTOR3, LAMTOR5, LARP1, LARS1, LBR, LDHA, LDHB, LETM1, LGALS1, LGALS3BP, LIMA1, LMAN1, LMAN2, LMNA, LMNB1, LMNB2, LMO7, LONP1, LPCAT1, LPCAT3, LPGAT1, LRPPRC, LRRC59, LRRFIP2, LUC7L2, LUZP1, LY6K, LYAR, LYN, M6PR, MACROH2A1, MAEA, MAGED2, MAGT1, MAP7, MAP7D1, MAP7D3, MARCKS, MATR3, MBOAT7, MCAM, MCCC1, MCM3AP, MCU, MGST1, MGST3, MICOS13, MIF, MISP, MKLN1, MLEC, MLF2, MMGT1, MOGS, MON2, MPDU1, MPRIP, MRPL10, MRPL17, MRPL49, MRPS34, MSH2, MSH6, MSI2, MSLN, MSN, MT-CO1, MT-CO2, MT-ND4, MTARC1, MTCH2, MTDH, MTFR1, MTX2, MTX3, MYADM, MYBBP1A, MYH10, MYH9, MYL6, MYO18A, MYO19, MYO1B, MYO1C, MYO1E, MYO5C, MYO6, MYOF, MYPN, NACA, NAP1L1, NAT10, NCAPD2, NCBP2AS2, NCEH1, NCLN, NDC1, NDUFA10, NDUFA13, NDUFA5, NDUFA6, NDUFA8, NDUFA9, NDUFAF2, NDUFB10, NDUFB11, NDUFB4, NDUFB5, NDUFS1, NDUFS2, NDUFS3, NDUFS5, NDUFS6, NDUFS7, NDUFS8, NDUFV1, NEGR1, NES, NEXN, NOL9, NOLC1, NOMO2, NONO, NPM1, NSDHL, NSF, NSUN2, NT5E, NUCLEOLIN, NUDC, NUMA1, NUP107, NUP133, NUP153, NUP155, NUP160, NUP188, NUP205, NUP210, NUP214, NUP35, NUP54, NUP62, NUP88, NUP93, NUP98, OCIAD1, OGDH, OSBPL8, OXA1L, P4HA1, P4HB, PABPC1, PACSIN3, PAF1, PAICS, PALM2AKAP2, PARP1, PC, PCBP1, PCBP2, PCYOX1, PDCD6, PDE3A, PDXDC1, PEX3, PEX5, PFKL, PFKM, PFKP, PGAM5, PGRMC1, PGRMC2, PHB1, PHB2, PHGDH, PICALM, PIEZO1, PIGK, PIGS, PIGU, PIP, PKM, PKP1, PKP2, PKP3, PKP4, PLA2G4A, PLAUR, PLEC, PLEKHG3, PLIN3, PLIN4, PLP2, PLS1, PLS3, PNN, POLDIP3, POLRMT, PON2, POR, PPIA, PPIB, PPP1R12A, PPP1R13L, PPP1R18, PPP1R9A, PPP1R9B, PPP2R1A, PPT1, PRDX1, PRDX2, PREB, PRKAG1, PRKAR2A, PRKCSH, PRKDC, PRPF19, PRPF3, PRPF4, PRPF8, PRSS21, PRSS56, PSMA4, PSMB1, PSMB2, PSMB3, PSMC2, PSMC3, PSMC4, PSMC5, PSMC6, PSMD1, PSMD10, PSMD11, PSMD12, PSMD14, PSMD2, PSMD3, PSMD8, PTBP1, PTDSS1, PTGES2, PTRH2, PUM1, PYCR1, QPCTL, RAB10, RAB14, RAB18, RAB1A, RAB1B, RAB21, RAB2A, RAB34, RAB5A, RAB5C, RAB7A, RAB9A, RABL3, RACGAP1, RACK1, RAE1, RAI14, RALA, RAN, RANBP10, RANBP2, RANBP9, RANGAP1, RAP1A, RAP1B, RARS1, RAVER1, RBBP4, RBBP7, RBM14, RBM39, RBM8A, RCN1, RCN2, RDH11, REEP4, REEP5, RER1, RFC3, RFC4, RHBDD2, RHOA, RHOC, RHOF, RHOG, RHOT2, RICTOR, RIMOC1, RMDN3, RMND5A, RNPS1, ROMO1, RPL10A, RPL11, RPL12, RPL13, RPL14, RPL15, RPL18, RPL18A, RPL19, RPL21, RPL22, RPL23, RPL23A, RPL24, RPL27, RPL27A, RPL28, RPL29, RPL3, RPL30, RPL31, RPL32, RPL34, RPL35, RPL35A, RPL36, RPL37A, RPL38, RPL4, RPL5, RPL6, RPL7, RPL7A, RPL8, RPL9, RPLP1, RPLP2, RPN1, RPN2, RPRD2, RPS11, RPS12, RPS13, RPS14, RPS15, RPS15A, RPS16, RPS17, RPS18, RPS19, RPS2, RPS20, RPS21, RPS23, RPS24, RPS25, RPS27, RPS28, RPS29, RPS3, RPS3A, RPS4X, RPS5, RPS6, RPS7, RPS8, RPS9, RPSA, RRP12, RSL1D1, RTN3, RTN4, RTN4RL2, RUVBL1, RUVBL2, S100A10, S100A11, S100A4, S100A6, S100A8, S100A9, SACK1B, SACK1H, SACM1L, SAMM50, SAR1A, SART1, SCAF1, SCAMP1, SCAMP2, SCAMP3, SCARB1, SCD, SDCBP, SDF4, SDHA, SDHB, SEC13, SEC16A, SEC22B, SEC23IP, SEC61A1, SEC61B, SEC63, SENP1, SEPTIN7, SERBP1, SERPINB12, SF3B1, SF3B2, SF3B3, SFPQ, SFXN1, SFXN3, SGTA, SIGMAR1, SIK3, SKIC8, SLC16A1, SLC16A3, SLC1A3, SLC1A4, SLC1A5, SLC25A1, SLC25A10, SLC25A11, SLC25A12, SLC25A13, SLC25A15, SLC25A17, SLC25A19, SLC25A22, SLC25A24, SLC25A3, SLC25A32, SLC25A4, SLC25A40, SLC25A5, SLC25A6, SLC27A2, SLC2A1, SLC30A1, SLC30A7, SLC33A1, SLC35B2, SLC35E1, SLC38A1, SLC38A2, SLC39A10, SLC39A14, SLC3A2, SLC43A3, SLC5A6, SLC7A2, SLC7A5, SLC7A6, SLIRP, SLTM, SLX9, SMARCA5, SMC2, SMC4, SMPD4, SNCA, SNCG, SNRNP200, SNRNP70, SNRPD1, SNRPD2, SNRPD3, SNRPE, SNRPF, SNW1, SOAT1, SON, SPART, SPCS2, SPCS3, SPECC1, SPNS1, SPTAN1, SPTBN1, SPTBN2, SPTLC1, SQSTM1, SRP14, SRP54, SRP68, SRP72, SRPRA, SRPRB, SRSF1, SRSF3, SRSF7, SSR1, SSR3, SSR4, SSRP1, STAT3, STEAP4, STOM, STOML2, STRAP, STT3A, STT3B, SUPT16H, SUPT6H, SURF1, SURF4, SVIL, SYAP1, SYNM, SYNPO, SYPL1, TAP1, TAP2, TBC1D15, TBL2, TCF12, TCP1, TECR, TELO2, TFAM, TFB2M, TFG, TFRC, TGFBR1, TGM3, THAP11, THOC2, THRAP3, TIMM17A, TIMM44, TIMM50, TIMMDC1, TLCD1, TM9SF1, TM9SF2, TM9SF3, TM9SF4, TMCO1, TMED1, TMED10, TMED2, TMED3, TMED5, TMED9, TMEM126A, TMEM14C, TMEM161A, TMEM165, TMEM201, TMEM209, TMEM256, TMEM263, TMEM33, TMEM43, TMEM70, TMEM87A, TMOD3, TMPO, TMT1A, TMX1, TMX2, TNFAIP1, TNPO1, TNRC6A, TNRC6B, TOMM20, TOMM22, TOMM40, TOMM5, TOMM7, TOMM70, TOP2A, TOR1AIP1, TPD52, TPD52L2, TPM3, TPM4, TPRN, TRA2B, TRAF2, TRAM1, TRAP1, TRIM27, TRIM28, TRIM29, TRIP13, TRMT10C, TSPO, TTC1, TTC27, TUBA1B, TUBA1C, TUBA4A, TUBB, TUBB3, TUBB4B, TUBB6, TUBB8, TUBGCP2, TUBGCP3, TWF1, TXN, U2SURP, UBAC2, UBAP2L, UBE2G2, UBQLN1, UBR5, UBTF, UCHL5, UCK2, UNC50, UQCRC1, UQCRC2, UQCRH, UQCRQ, VAMP7, VAPA, VAPB, VARS1, VAT1, VCL, VDAC1, VDAC2, VDAC3, VIM, VKORC1, WDR18, WDR26, WLS, XIAP, XPO1, XPO5, XPOT, YBX1, YES1, YIF1A, YIF1B, YIPF3, YIPF5, YME1L1, YTHDC1, YTHDF2, YWHAB, YWHAE, YWHAG, YWHAQ, YWHAZ, ZMPSTE24, ZNF148, ZNF281, ZNF326, ZNF622, ZNF644

Column: abc8590_Table_S2.xlsx-ACTB-Unnamed_1
Caption: Table S2
Genes (740): ABCC1, ABCD3, ABCF1, ABCG2, ACADM, ACIN1, ACTB, ACTG1, ADAR, AFG3L2, AGO2, AGO3, AHNAK, AIFM1, AIP, AKAP8, ALDH3A2, ALYREF, ANKRD17, ANXA1, ANXA5, ARCN1, ARF4, ARGLU1, ARL1, ARL6IP4, ARL6IP5, ASS1, ATAD1, ATL3, ATOX1, ATP1B3, ATP2A2, ATP5F1A, ATP5F1B, ATP5F1C, ATP5F1D, ATP5MG, ATP5MK, ATP5PB, ATP5PD, ATP5PF, ATP5PO, ATXN2L, AUP1, B4GALT1, BAG3, BASP1, BCAP31, BCLAF1, BLOC1S5, BOLA2, BSG, BST2, BUB3, BZW1, CALR, CALU, CANX, CAPZA1, CAPZB, CARM1, CARS1, CBLN4, CBS, CBX3, CCDC47, CCN1, CCT2, CCT7, CCT8, CD44, CD59, CDA, CDC42SE2, CDIPT, CERS2, CFAP47, CFL1, CHCHD3, CHERP, CHMP1A, CHTOP, CIAPIN1, CISD1, CIZ1, CKAP4, CLCN7, CLINT1, CLPTM1, CLTA, CLTC, CNN2, CNOT4, COA6, COASY, COIL, COPA, COPB1, COX15, COX17, COX20, COX4I1, COX5A, COX6C, COX7A2, COXFA4, CPEB3, CPEB4, CPS1, CPT1A, CRKL, CRTC3, CSDE1, CSE1L, CSRP1, CSRP2, CSTB, CTPS1, CTSC, CTSZ, CYB5R3, CYBA, CYC1, DAZAP1, DBN1, DCAF7, DDOST, DDX17, DDX21, DDX46, DDX5, DECR2, DEK, DERL1, DERL2, DHCR7, DHX15, DIAPH1, DNAJA1, DNAJA2, DNAJA3, DNAJB11, DNAJB12, DNAJB6, DNAJC10, DNAJC7, DPYSL5, DRAM2, DSC1, DSG1, DSG2, DSP, DSTN, DUSP23, DUT, DYNC1H1, DYNLL1, EBP, EEF1B2, EEF1D, EEF1G, EEF2, EFHD1, EIF3A, EIF3B, EIF3D, EIF3E, EIF3G, EIF3I, EIF3J, EIF3L, EIF4E, EIF4EBP1, EIF4ENIF1, EIF4G1, EIF4G2, EIF6, ELOB, ELOC, ELOVL1, EMD, EPPK1, EPRS1, ERGIC1, ERH, ERO1A, ESYT2, EWSR1, FABP5, FADS1, FAM120A, FAM162A, FAR1, FARSA, FARSB, FASN, FAU, FBL, FHL2, FHL3, FLII, FLNA, FLYWCH2, FTSJ3, FUBP1, G3BP1, G6PD, GALNT2, GAPDH, GART, GCDH, GCLM, GCN1, GHITM, GIGYF2, GLOD4, GMDS, GMPS, GNAS, GNB1L, GNG12, GPATCH8, GPRC5C, GSTK1, GSTM3, H1-2, H1-5, H4C1, HACD3, HAT1, HCCS, HDGF, HELZ, HEXIM1, HM13, HNRNPA0, HNRNPA1, HNRNPA2B1, HNRNPA3, HNRNPC, HNRNPD, HNRNPDL, HNRNPF, HNRNPH1, HNRNPK, HNRNPL, HNRNPM, HNRNPR, HNRNPU, HSDL2, HSP90AA1, HSP90AB1, HSP90B1, HSPA1A, HSPA5, HSPA8, HSPA9, HSPB1, HSPB8, HSPD1, IARS1, ICAM1, ILF2, IMMT, INF2, IPO5, ISOC2, ITGB1, ITGB5, JAGN1, JUP, KARS1, KHDRBS1, KHSRP, KLHL13, KPLCE, KPNA2, KPNB1, KRT18, KTN1, LAMP1, LAMTOR5, LARS1, LBR, LGALS1, LGALS7, LMAN1, LMAN2, LMNA, LMNB1, LMNB2, LMO7, LPCAT1, LPCAT3, LRPPRC, LRRC10B, LRRC59, LUC7L, LUC7L2, LUC7L3, LYPLA2, MACF1, MACROH2A1, MAGT1, MAMLD1, MAP4, MARCKS, MAT2A, MATR3, MBOAT7, MCCC1, MCM3, MCM5, MGST1, MIF, MKNK1, MLF2, MPG, MRPL39, MRPS30, MSH2, MT-ATP6, MT-ATP8, MT-CO1, MT-CO3, MT-ND2, MTARC1, MTCH2, MTPN, MYH10, MYH9, MYO1C, NACA, NAP1L1, NCOA3, NDUFA13, NDUFA8, NDUFA9, NDUFB1, NDUFB11, NDUFS2, NDUFS5, NDUFS8, NONO, NOP56, NOP58, NOSIP, NPM1, NPM3, NSUN2, NT5C3A, NUBP1, NUBP2, NUCLEOLIN, NUDT16L1, NUP153, NUP155, NUP205, NUP214, NUP54, NUP58, NUP62, NUP85, NUP88, NUP93, NUP98, OCIAD1, OPA1, ORMDL3, OXA1L, PAGE1, PALLD, PARK7, PARP1, PC, PCBP1, PCBP2, PCDHAC2, PCMT1, PCNA, PDCD6IP, PDE3A, PDHA1, PDHB, PDIA3, PDIA6, PEF1, PELO, PFKL, PFKM, PFKP, PGRMC1, PGRMC2, PHB1, PHB2, PHGDH, PICALM, PKM, PKP3, PLEC, PLIN4, PLP2, PLPBP, PNN, POLDIP3, POLR1D, PON2, POR, POU2F1, PPIA, PPIG, PPP1R13L, PPP2R1A, PPP2R2A, PPT1, PRDX1, PRDX2, PRDX6, PRKCSH, PRKDC, PRMT1, PRPF38A, PRRC2B, PRRC2C, PRSS3, PSMA5, PSMC3, PSMC6, PSME2, PTBP1, PTGES3, PTPMT1, PTPN1, PTRH2, PUF60, PUM1, PUM2, PXN, RAB14, RAB29, RAB2A, RAB5C, RAB7A, RACK1, RAE1, RALGAPA2, RANBP2, RARS1, RAVER1, RBBP7, RBM14, RBM39, RBM8A, RBMS1, RBMS2, RBX1, RCC2, RCN1, RDH11, REEP5, RER1, RFC3, RFC5, RNPS1, ROMO1, RPL10, RPL10A, RPL11, RPL12, RPL13, RPL14, RPL15, RPL17, RPL18, RPL18A, RPL19, RPL21, RPL22, RPL23, RPL23A, RPL24, RPL27, RPL27A, RPL29, RPL3, RPL30, RPL31, RPL32, RPL34, RPL35, RPL36, RPL38, RPL4, RPL5, RPL6, RPL7, RPL7A, RPL8, RPL9, RPLP1, RPLP2, RPN1, RPN2, RPS11, RPS12, RPS13, RPS14, RPS15, RPS15A, RPS16, RPS17, RPS18, RPS19, RPS2, RPS20, RPS21, RPS24, RPS25, RPS28, RPS29, RPS3, RPS3A, RPS4X, RPS5, RPS6, RPS7, RPS8, RPS9, RRM1, RSPRY1, RSRC1, RSRC2, RTF2, RTN3, RTN4, RUVBL1, RUVBL2, S100A8, S100A9, SAMM50, SAP18, SCAMP1, SCAMP2, SCAMP3, SCAMP4, SCD, SDF2, SDHA, SDHB, SEC11A, SEC22B, SEC61B, SEC61G, SELENOI, SERBP1, SERPINB1, SERPINB6, SF1, SF3B1, SF3B2, SF3B4, SFPQ, SFXN1, SFXN3, SFXN4, SHC1, SKP1, SLC16A1, SLC16A3, SLC1A3, SLC1A5, SLC25A11, SLC25A13, SLC25A19, SLC25A22, SLC25A3, SLC25A5, SLC27A2, SLC2A1, SLC30A1, SLC30A7, SLC35B2, SLC35E1, SLC35F2, SLC35F6, SLC39A10, SLC39A7, SLC39A9, SLC3A2, SLC43A3, SLC7A5, SLC7A6, SLIRP, SMAP2, SMARCA5, SMC2, SMC4, SNCG, SND1, SNRNP27, SNRNP70, SNRPC, SNRPD1, SNRPD2, SNRPD3, SNRPF, SNU13, SOAT1, SPCS1, SPCS2, SPCS3, SPNS1, SPTBN1, SQSTM1, SRP14, SRP9, SRPRB, SRRM1, SRRM2, SRSF1, SRSF11, SRSF2, SRSF3, SRSF5, SRSF6, SRSF7, SSR1, SSR3, SSR4, SSRP1, STAT3, STRAP, STT3A, STT3B, SUB1, SUGT1, SUMF2, SURF4, SYNCRIP, SYNGR2, TAF4, TAGLN2, TARDBP, TBL2, TCF12, TCP1, TECR, TFAM, TFB2M, TFRC, THRAP3, TIGAR, TIMMDC1, TK1, TM9SF2, TM9SF3, TM9SF4, TMCO1, TMED1, TMED10, TMED2, TMED4, TMED5, TMED7, TMED9, TMEM165, TMEM209, TMEM33, TMEM70, TMEM87A, TMEM97, TMOD3, TMPO, TMT1A, TMX1, TMX2, TNRC6A, TNRC6B, TOMM22, TOMM40, TOR1AIP2, TRA2A, TRA2B, TRAM1, TRIM25, TRIM28, TRIM29, TRIP13, TRIP6, TRMT10C, TSPO, TTN, TUBA1B, TUBA1C, TUBA4A, TUBB, TUBB2A, TUBB3, TUBB4A, TUBB4B, TUBB6, TUBB8, TUFM, TXN, TXNDC12, TXNDC5, TXNL1, U2AF2, UBA1, UBAP2, UBAP2L, UBE2L3, UCK2, UQCRC2, UQCRH, USP5, UTS2, VAMP7, VAPA, VAPB, VDAC1, VDAC2, VDAC3, VIM, VKORC1, WLS, WNK1, XPOT, YBX1, YIF1A, YIPF5, YIPF6, YTHDF2, YTHDF3, YWHAE, YWHAQ, ZC3HAV1L, ZFR, ZYX
